Source: Rummagene, which extracts columns of genes from supplementary tables. Genes are given as human symbols even where the study used another organism, and not in the table's order.

Genes (6): ARID2, H3C8, INPP4B, PDILT, RPTOR, TOP2A
Column: CRJ-18-e70040.nxml-TABLE_1-Single_nucleotide_variants

Paper: PMC11637532
